Gene lists read by software from the paper's tables and supplementary files (Rummagene). Names were converted to human gene symbols, whatever the organism studied; row order is not kept.

Genes (206): LRRC59 TOMM22 PDCD4 RPS3 TMPO FTSJ3 MCM7 DDX18 COX4I1 ARL6IP4 UQCRC1 SLC25A6 GTPBP4 PCNA RPLP2 RBMXL1 U2SURP EIF4G1 EBNA1BP2 NOP53 SF3A1 AK2 NASP PNN SEC61B SRRT VCP SRRM2 GNL2 RACK1 PEX14 ERP29 ANXA6 DDX3X STOML2 THRAP3 TOMM40 VDAC2 RBMX SAP18 HSPA5 COX5A ANP32A CKAP4 MAP7D3 TOP2B NDUFV1 MFAP1 PDIA6 DDX17 DKC1 RNPS1 MTDH ILF2 RPSA IGF2BP2 RFC1 NOP56 MDH2 TP53 GTF3C5 RBBP7 ATP5F1A EFTUD2 PGRMC2 PDIA3 IGF2BP1 XRCC5 PDIA4 STX7 CS ATAD3A DHX15 ATP6V1E1 SNRPA1 DDX27 MRE11 NOP58 UTP15 UTP11 HSPD1 SET CHAF1A TRA2B CBX3 IGF2BP3 RPS12 COX6B1 RPLP1 PPIB RPS21 PPM1G MOV10 VDAC3 RPS4X CHLSN SNW1 G3BP1 SPTBN1 XRCC1 DDX5 GATAD2B BRIX1 PTBP1 HNRNPC PRKCSH HNRNPA2B1 ANP32B LETM1 ATP5F1B CEP170 DDX21 EIF3A SPTAN1 SLC25A5 RPA2 NUMA1 ERO1A CYB5R3 HNRNPL RCN2 AIFM1 DHX9 HNRNPU NOL6 MAP7D1 NSUN2 G3BP2 EIF3G ACIN1 C1QBP RPLP0 BCLAF1 MRTO4 P4HB TOR1AIP2 NIFK PGRMC1 HNRNPK XRCC6 ANXA5 CANX IK ILF3 RBM15 HSP90B1 FEN1 SUMF2 CCDC86 CSNK2B SERBP1 HNRNPM PSME3 AIMP2 DDX41 COX5B NHP2 FAF2 MKI67 BYSL RPS27 PRDX3 GANAB CAPRIN1 NCBP1 AIMP1 SF3A3 DLST NPM1 RPS5 CYC1 RCC1 MAP4 MATR3 TOMM70 NUSAP1 SF3B2 ERH LMAN2 OAT NACA SF3B1 TOR1AIP1 HNRNPAB HSPA9 VDAC1 XAB2 PRRC2C TIMM13 CD2BP2 VAPA CALR SAFB2 DDX10 DDX6 KHDRBS1 TIMM50 HNRNPR SMC1A ATP5PD EIF4A3 FUS SDHB PRDX4 RBM28 SRSF7
Column: NIHMS1545033-supplement-sup_tables.xlsx-Overlap_with_P-body_proteome-Overlap_of_the_ATG7_and_ATG12-Dependent_EV_Proteome_and_the_P-body_Proteome_Hubstenberger_et_al_2017_Alphabetical
Caption: mass spectrometry (Fig. 1d), we identified >350 secreted proteins in three independent biological replicates (**Supplementary Table 1**)

Genes (7): NR2F1 FLNA PSME3 TKT MAF1 NCOA6 BLTP2
Column: NIHMS1545033-supplement-sup_tables.xlsx-lrgRNAs_that_require_ATG7_ATG12-Overlap_of_large_RNA_candidates_enriched_in_EVs_from_WT_cells_versus_ATG7-_-_and_ATG12-_-_cells
Caption: mass spectrometry (Fig. 1d), we identified >350 secreted proteins in three independent biological replicates (**Supplementary Table 1**)

Genes (768): GNS PPAN-P2RY11 FNDC3A QSOX2 DDX10 THOC7 ATP5F1A DIMT1 STRIP1 GAR1 NOL9 EPHX1 FKBP2 ODR4 SRPK2 EHHADH FKBP8 SCARB2 RRP7A SQLE WTAP XPO5 GTPBP4 SMU1 THRAP3 GANAB CETN2 ETFB IMMT ABCD1 DNAJC13 MMGT1 MBOAT7 ATP5ME ACOX1 SEC61A1 THOC5 SCP2 LMAN2 DHX15 RABAC1 NVL SCFD1 CEP170 SGPP1 NSDHL HNRNPLL RPS5 PTPN1 CHD1L RFC3 TMEM109 GET3 NEURL4 DDX24 CBX3 RPF1 PREB HERC2 CHLSN ATAD3A NOC2L PAXBP1 GOLGB1 STOML2 DKC1 RBM28 DLST C11orf98 SFXN1 RPL37A PRDX3 SLC6A15 EXOSC7 COX5A CANX THOC1 DNTTIP2 MEPCE SRSF7 PSMD12 NOMO1 IK STT3A ABT1 GEMIN2 ARL6IP4 USP7 DDX56 UBL4A SPTLC2 NOL11 SDHB MOV10 RRBP1 SLC39A7 PPP3R1 DDX51 RSBN1L COPS2 RRP1B RARS1 VDAC1 AP3M1 ATP5PF ANP32A CWC15 MGAT2 EIF3M DAXX OAT HK1 THOC6 RMND5A ISY1 MAP7D3 RPP38 EPRS1 APMAP PRP4K NPC2 RPSA CALR FXR1 IMP3 PDCD11 NOP53 FYTTD1 SSBP1 ASPM RPS27 RCN1 ANO10 SLC35B2 RACK1 MTCH2 PGAM5 PLBD2 YBX1 STX18 EIF5B SNRNP200 RRP8 AQR PRDX4 NDUFV1 STIM1 VPS45 FBL NOSIP CCDC77 FAM3A GEMIN5 RPL39 OSBPL8 NAT10 NACA NOMO2 ERO1A TMED7-TICAM2 CCDC12 DNAJB12 LETM1 TP53 CAPRIN1 TMED2 THOC2 GTF3C3 ARL8B GOLGA4 ANXA6 PIGT LAMP2 ACSL3 PCNA SPNS1 TUFM ANP32B WDR36 PSMG2 BYSL ANGEL1 MTDH EMC3 XRCC1 ATL3 NOP2 SEC61A2 SLC25A4 HEATR1 PIK3C3 ZNF622 RNPS1 SDAD1 LRRC8C HSPA5 HSPD1 SNW1 COLGALT1 SCD5 RRP1 LNPEP UQCRB PDIA4 RPS15A SUMF2 LYAR RPP30 LIG3 TM9SF2 DDX23 EMC2 GEMIN4 TFRC MESD GNL2 RPL9 SRPRB PATL1 PSMD2 NOMO3 AGPS LSG1 PRPF19 AATF INTS1 MOGS TMX1 UTP18 RBM12B USP39 POLR3B CCDC59 VKORC1L1 RPL23A DDX41 DDX17 POLDIP3 SSX2IP TAX1BP1 FAM3C M6PR RFC1 VAMP7 GSTK1 SRSF10 DNASE2 CNPY3 SELENOI PNO1 MLEC FAF2 RABL3 PHB2 OPA1 ERLIN2 RPS21 HDAC1 SYF2 NOL6 NUSAP1 IKBIP ERP29 CCDC86 BUD13 MTREX TOP2B SGPL1 TMX3 SPRYD7 SMARCA1 PRPF31 PRKCSH GM2A FUS RAB24 HIC2 SPTLC1 VIRMA COMT SPCS2 SAP18 SRP54 USP33 RPS13 ACAA1 RPN2 PPIG COX6B1 ZNF638 DDX18 U2AF1 RTN3 ERGIC1 POGLUT3 RPL12 KTN1 RPLP1 CCDC61 GLUD1 FADS1 ECI2 GNPAT VEZT ASCC2 SV2A RTN4 PRXL2A SRP14 BCL2L13 SLC25A5 LAS1L GEMIN7 WAPL COPE SLC25A1 DHCR24 EEF1E1 ZNF326 NOP14 RPS7 MSH2 YTHDC1 SFT2D3 ITGB1BP1 FAM241A COX4I1 ILF2 EMC7 IGF2R GEMIN8 AIFM1 WDR75 TMED7 IARS1 TIMM13 RPL31 ELMOD2 LAMTOR1 ATP6AP2 DDX27 MKI67 MYCBP2 HK2 CYB5A ARL6IP5 MDC1 SRRM2 ATP6V0D1 TRMT1L ABHD12 BNIP1 CISD2 SEC63 RFC5 STX7 RPL10A RAB11FIP2 CDC40 PDS5B HSD17B4 LRRC59 CSNK2B SLTM CERS5 TOMM22 NKAP GBA1 SDHA RPS4X MIA3 RPS12 RBM8A STX10 DDX3Y UQCRH CWC22 COA3 HS2ST1 NSUN2 TXNDC12 ANXA5 LMAN1 DDX54 ATP5F1C ZCCHC8 PTMA MDN1 HNRNPU DHX9 WDR3 SOAT1 CKAP4 KARS1 PQBP1 UQCRC1 PRKDC UTP3 ATP6V1E1 EIF2B2 CPVL CERS6 SEC62 SH3BGRL HNRNPUL2 RBMXL1 FTSJ3 PCM1 GATAD2B SLC1A3 SSRP1 HSPA9 AP1AR SEC22B CHD4 TOR1AIP1 SMN1 LCLAT1 SMN2 KRI1 ALDH3A2 TMEM63B CD2BP2 TMEM179B ATP5PO NOP58 PRPF3 XRCC5 PIBF1 LAMP1 EIF3B AGPAT4 SSR1 SRSF9 ELAPOR2 FKBP14 LPCAT1 TMEM181 ASH2L SPTAN1 SMC1A AUP1 SSR4 GDPD1 S100A13 GPR180 IGF2BP1 RFC2 DARS1 G3BP2 VAPA BUD31 DHRS7 DLAT DDX21 FDFT1 RNF20 RPLP2 UBXN4 PDIA3 CCP110 RBMX DNAJC1 NBR1 CS KDSR YIPF6 AIMP1 MPHOSPH6 PTRH2 BCCIP ZW10 SDF4 TMED10 HNRNPAB RRP9 CETN3 GLA ERLIN1 STX5 TMEM87A TMED5 AIMP2 VDAC2 FMR1 DIABLO NOP9 PRAF2 MFAP1 ERH SPTBN1 PPIB RPS3 CRELD2 HSP90B1 CLPTM1L ELOA DUSP12 EIF3F TUBB8 CTSD RCC1 LARS1 HACL2 ERLEC1 NAA38 RCN2 SACM1L EMD PTBP1 TMTC3 TMEM33 EIF3L HNRNPM CCDC167 CNPY2 SCD TECPR1 CLPTM1 INPP5K SEC61B CLCN5 ZFC3H1 CHD1 UBIAD1 ALYREF GYS1 U2SURP TOR1AIP2 SNRNP40 SYNGR1 HAT1 PDS5A COPB1 SETSIP FAR1 TMEM230 TASOR HNRNPA1L2 HSD17B12 HNRNPL EFTUD2 YBX3 RRP15 ENPP4 ATP2A2 CHTOP HEXB KRR1 NGDN TBL2 P4HB BMS1 TOR1A NCBP1 ATP5MG DDX3X SLU7 THOC3 MRE11 DHCR7 WDR46 GTF3C4 PPAN ERP44 THUMPD3 EMC8 ATL2 NENF ARCN1 EBNA1BP2 PNN DHRS7B PPHLN1 CALU LBR TMEM120A SNRPD3 ALG1 PLRG1 PSMD8 MAGT1 RAD21 SET SLC27A4 PRPF6 DDX52 SNRPB2 UTP20 CLN5 HMOX2 GNL3 ATP5PD BORCS6 CYC1 TMX2 MAGEB2 RDH11 LAMTOR5 GPKOW DERA CLCC1 RPL24 TRA2B ZFYVE27 ATP5F1B CEP131 ABCB1 SURF4 EBAG9 KANSL3 DDOST TIMM50 EXOSC1 RPL22 ADAR UTP15 PELP1 RFC4 TM9SF3 EIF2B1 PSMD1 TMUB1 SNRPF NOP16 GLT8D1 UTP4 RPL23 UTP11 DERL1 MPDU1 ATP6AP1 DPM1 UBE2G2 ABCD3 DDX20 MYDGF STX8 PRMT5 PDIA6 SUGP2 TEX10 GTF3C5 NSA2 CLCN3 POR VDAC3 ATP13A1 NUCB2 PSAP RPA3 WDR43 CTSC PI4K2B POLR3A MOSPD2 STT3B SLC12A4 S100A10 GAA ZMPSTE24 NOP56 PSME3 ATAD1 EIF4A3 PARP2 CHD5 PRPF8 EFEMP1 ATP6V0A2 TBL3 XPC ZC3H11A NIFK SAFB2 AK2 PGRMC2 QPCTL EXOSC2 MATR3 SRPRA DPM3 EMC4 CRNKL1 GTF3C2 ATP6V1A NOM1 CHAF1A BPNT2 NDC1 CYB5R3 C1QBP CEBPZ AP1G1 BCAS2 RPL7L1 RPL38 SLC25A6 TOMM70 STRIP2 TECR HADHB ZC3H13 KHDRBS1 ERGIC3 CPSF2 U2AF2 TMEM165 RBM22 SMIM29 ACAD11 SLC9A6 VAMP8 ESYT1 TIMCC AP3B1 USP36 TRA2A RHOT2 BTBD2 IGF2BP3 IGF2BP2 MXRA7 HACD3 PSMD14 BTF3L4 PHB1 COIL TOMM40 RBM15 COX5B UBR5 TMED9 HSPE1 UBAC2 SLC25A3 PEX14 MRTO4 PGRMC1 BRIX1 UBA52 MDH2 DLD U2AF1L4 DHX16 RBBP7 SORT1 CDKAL1 TRIM27 RPA2 SF3A3 NHP2 PDCD4 MANF SNRPD2 AP3D1 SRRT MAP7D1 MCM7 SNU13 RAB11FIP1 VAMP4 RPN1 FRRS1 LMBRD2 TMT1A XAB2 CYP51A1
Column: NIHMS1545033-supplement-1545033_source_data_fig4.xlsx-Fig_4c-Enriched_WTvATG7_ATG12_-BirA_-LC3_overlap
Caption: Panel d (line=mean; n=2 biologically independent experiments ). Data and unprocessed blots available in **Source Data Extended Data Fig. 4**

Genes (808): HNRNPA1 FMR1 IGF2BP3 UTP3 COPS2 CHAF1A ALDH3A2 AP1AR VKORC1L1 BNIP1 RPS15A RDH11 DDX24 FDFT1 RMND5A EXOSC2 EMC2 UTP11 POLDIP3 PRPF3 TMED9 GANAB PARP2 PRDX4 USP36 RBM12B DDX39B SPTLC1 TMEM120A HSD17B4 HS2ST1 NCBP1 CLCC1 S100A10 U2AF1 SUMF2 TFRC OPA1 ZNF326 XAB2 BORCS6 GEMIN5 CBX3 TMED2 STX7 GBA1 PNN DHRS7 DHCR7 ASCC2 MLEC EXOSC1 PRRC2C QSOX2 QPCTL VPS45 CKAP4 RNF113A GPR180 KHDRBS1 COLGALT1 RPP38 TRA2B TRIM27 NHP2 ELOA GM2A COPE GEMIN7 SLC9A6 NOP2 PTRH2 RCN2 CLN5 PCM1 UBAC2 PDIA4 NPC2 RAD21 TIMM50 EIF3L RAB11FIP1 ATP5F1B VAMP8 FXR1 MTDH GTF3C2 SRPRB PRPF6 TIMCC ACAA1 RPL22 PSME3 U2AF2 ATP6V1E1 M6PR ATL2 THOC6 SELENOI PRMT5 UBA52 HSP90B1 CYB5A TOR1A EPRS1 DDX23 CYB5R3 RTN3 ISY1 ACSL3 ERP29 RABAC1 PRPF8 NDUFV1 LAS1L CWC22 WTAP CDKAL1 DDX5 RRP7A GYS1 UQCRC1 SLU7 STOML2 PPAN APMAP ILF2 NEURL4 STX8 ILF3 PEX14 YTHDC1 TIMM13 PPIB SNRPF NAA38 DLAT ATAD3A ERH SMN1 PSMD2 ATP6AP1 MAGEB2 SNW1 SCD EIF3F ATL3 HACL2 CCDC86 IARS1 WDR43 ZMPSTE24 EMC8 THOC3 TMX1 SLC25A6 UTP18 MAGT1 FEN1 CHTOP ATP5MG SFT2D3 CETN3 STX18 ANP32B BYSL SLC6A15 CLCN5 ATP5PO C11orf98 PGRMC1 RAB24 FTSJ3 COIL ANGEL1 SFXN1 ALG1 EPHX1 ERGIC1 CTSD BCLAF1 RFC5 MGAT2 COX5A PSMD1 IGF2BP2 RPLP0 RRBP1 COX4I1 CD2BP2 SSR1 CETN2 STRIP2 FAF2 THUMPD3 CCDC59 HIC2 ARL6IP5 LMAN2 PTPN1 SCP2 NOP14 MRTO4 SGPL1 RPS5 NACA XPO5 TRMT1L TM9SF2 RBMX PLRG1 TMEM230 TMED7-TICAM2 LRRC59 RPL37A DDX51 ADAR SDHA RPA3 KRI1 EIF2B1 COA3 AP3B1 ERP44 WDR36 SMIM29 KDSR PRKDC LARP1 SCD5 CLPTM1 YBX3 UBR5 THOC1 MRE11 HSPE1 DNTTIP2 ABHD12 IK COX5B EFEMP1 DDX21 VEZT MYDGF CCDC12 PLBD2 EBAG9 DPM3 RBM28 GDPD1 NOL6 HADHB SLTM SRSF7 AIMP2 BTF3L4 ZC3H11A RABL3 GEMIN4 PSMD12 BTBD2 IGF2BP1 EIF2B2 PRP4K STX5 PAXBP1 KARS1 ALYREF LNPEP AK2 VDAC2 G3BP2 POLR3A HK1 RRP1 DPM1 RRP9 THOC5 FKBP2 DDX52 SRRT RPS3 RFC4 DDX10 UBL4A SPCS2 VCP RPLP2 NOP53 CYP51A1 NOSIP TMEM63B RRP15 PREB USP7 GTF3C4 SRRM2 MBOAT7 RBBP7 RPSA GNS WDR75 ANP32A ZFYVE27 EMC4 GOLGB1 DERL1 NPM1 RBM8A RPA1 LIG3 SGPP1 MAP4 EEF1E1 UBXN4 GSTK1 RCN1 EIF4G1 GNPAT DARS1 CHD1L SRP14 GPKOW SLC12A4 RAB11FIP2 ASPM AGPAT4 CYC1 NOP56 ZNF638 FAR1 GTF3C3 CSNK2B GTPBP4 LSG1 BCCIP GLA ZFC3H1 RPL7L1 U2AF1L4 SEC63 LRRC8C SPRYD7 THRAP3 COMT TOMM40 ERGIC3 PIGT HNRNPK ANO10 DDX17 ATP5ME BRIX1 PSMD8 EIF3A SUGP2 SPTLC2 ANXA6 BCAS2 MPDU1 TMED10 HNRNPC HDAC1 TOR1AIP2 SYNGR1 SF3A1 FKBP14 ERO1A DIABLO RNPS1 ATP5PF AQR HNRNPA1L2 FBL RBMXL1 NVL SMN2 MANF BUD31 RSBN1L RPL31 TMEM109 CPSF2 RPS21 RPP30 SV2A TOR1AIP1 RPS12 SDF4 DHX15 DHCR24 LAMP2 HSPD1 TMTC3 TMX3 NOP58 DDX18 FNDC3A DHX9 HK2 SLC25A3 TXNDC12 TMEM87A HSPA5 RCC1 CCDC77 THOC7 MDC1 EBNA1BP2 ERLIN2 COX6B1 SPTAN1 CWC15 ABCB1 AIMP1 CHD4 DDX27 MOV10 ATAD1 DHX16 TP53 SLC25A1 EIF3G SSRP1 AP3D1 RHOT2 MOGS USP39 XRCC1 AP3M1 PNO1 SEC62 CCDC167 LPCAT1 MTREX DNAJB12 RACK1 GEMIN2 ATP5F1A CTSC PRXL2A ATP5F1C RPS13 ERLEC1 SRP54 HNRNPU LAMP1 HMOX2 PDS5A RPS4X DIMT1 BCL2L13 RPN2 PRAF2 DNASE2 HNRNPA2B1 CRNKL1 ESYT1 CAPRIN1 DDX3Y NOMO1 MSH2 PATL1 SSX2IP GNL3 YBX1 SLC35B2 DDX56 CHD1 SURF4 NOL11 TMEM179B SRSF9 SRPK2 ETFB YIPF6 CDC5L ABCD3 MESD PDS5B RPL38 VIRMA IGF2R PSMD14 CNPY2 FRRS1 RARS1 TECR NENF IMMT SLC25A5 ARL8B S100A13 TMX2 SEC22B DHRS7B NUMA1 MAP7D1 INPP5K TRA2A HERC2 AIFM1 AUP1 NOM1 SMARCA1 MATR3 DDX20 RPF1 SERBP1 TEX10 UQCRB USP33 DNAJC1 THOC2 SET DDX41 SPNS1 HNRNPM CS SNRPD2 PHB1 SRSF10 SNRNP40 AATF UQCRH NUCB2 EMC7 GAA PQBP1 FAM3A BUD13 NBR1 RPL9 GAR1 PGRMC2 PIK3C3 TMEM181 MCM7 CHLSN U2SURP SSBP1 KANSL3 C1QBP DHX29 COPB1 ABCD1 ATP13A1 HSD17B12 WAPL TM9SF3 SAFB2 TMED7 EIF5B NUSAP1 SLC25A4 PRKCSH SEC61A1 ZNF622 SORT1 IMP3 FKBP8 PDCD4 RPL39 ODR4 CPVL DAXX RRP8 MDH2 ACIN1 SMC1A IKBIP MIA3 P4HB HNRNPAB SCARB2 SF3B1 CLPTM1L MMGT1 TMEM33 TUBB8 PPIG BMS1 ATP6V0A2 RBM15 FAM241A CHD5 SYF2 TECPR1 MAP7D3 GTF3C5 UTP15 RPL23A SCFD1 SSB NOL9 RFC3 TASOR AGPS SNRPB2 ACOX1 STT3A MDN1 SMU1 XRCC5 MYCBP2 CRELD2 VAMP7 UBIAD1 LAMTOR5 EMD ZCCHC8 PGAM5 MXRA7 INTS1 ZW10 SEC61A2 EIF4A3 XPC CDC40 HNRNPLL ANXA5 RFC2 NOP16 PI4K2B SAFB EMC3 MFAP1 CISD2 LMAN1 GEMIN8 NOMO2 FYTTD1 LMBRD2 PELP1 TMT1A DLD SETSIP PPP3R1 PRDX3 SNRPA1 VDAC1 GOLGA4 CERS5 CALU STX10 OSBPL8 POLR3B DDOST ERLIN1 TUFM UBE2G2 SF3A3 SF3B2 HNRNPUL2 FAM3C ZC3H13 GET3 DDX6 ATP6V0D1 ATP2A2 HNRNPL STIM1 DERA ARL6IP4 HEXB ELAPOR2 ASH2L TOMM22 NOP9 PPAN-P2RY11 CALR RRP1B PRPF31 VAMP4 MEPCE AP1G1 SAP18 TMUB1 TBL3 SNRNP200 RPS7 KRR1 CEP170 CLCN3 SLC1A3 VAPA LYAR EHHADH RPLP1 RPN1 SRPRA MOSPD2 TMEM165 NOC2L ATP6V1A SH3BGRL PSMG2 PDCD11 WDR3 NSUN2 LARS1 CERS6 RPL24 NIFK RPS27 NOMO3 COPG2 SPTBN1 SLC39A7 SOAT1 BPNT2 SNRPD3 PCNA VDAC3 PHB2 ATP5PD GLUD1 STRIP1 TOMM70 NASP CANX DLST DDX3X FADS1 LCLAT1 SSR4 ATP6AP2 CCDC61 ABT1 FUS MKI67 GATAD2B MTCH2 CEBPZ SQLE LETM1 GLT8D1 TBL2 WDR46 POGLUT3 NDC1 NGDN CCP110 RPL23 SACM1L SNU13 SDAD1 STT3B SEC61B LBR PSAP XRCC6 TOP2B TMED5 ITGB1BP1 EIF3M RTN4 DNAJC13 CEP131 RPL10A UTP4 DDX54 ECI2 DKC1 RBM22 PDIA6 PPM1G PTMA HACD3 POR NKAP PRPF19 TAX1BP1 HNRNPR NSDHL PIBF1 PPHLN1 ELMOD2 SDHB PTBP1 RFC1 RPA2 MPHOSPH6 SLC27A4 CNPY3 NAT10 UTP20 GNL2 ENPP4 COPA EXOSC7 RPL12 OAT G3BP1 ACAD11 HSPA9 HAT1 LAMTOR1 EFTUD2 EIF3B TMPO NSA2 DUSP12 RNF20 KTN1 PDIA3 HEATR1 ARCN1
Column: NIHMS1545033-supplement-1545033_source_data_fig4.xlsx-Fig_4c-Enriched_WTvATG7_ATG12
Caption: Panel d (line=mean; n=2 biologically independent experiments ). Data and unprocessed blots available in **Source Data Extended Data Fig. 4**

Genes (40): PPM1G NPM1 HNRNPC VCP RPLP0 SERBP1 DDX6 RPA1 EIF3G ILF3 PRRC2C DHX29 SAFB CDC5L SF3A1 RNF113A COPA DDX39B G3BP1 SNRPA1 XRCC6 DDX5 TMPO FEN1 MAP4 SSB BCLAF1 ACIN1 EIF3A COPG2 SF3B1 HNRNPA2B1 HNRNPA1 NUMA1 SF3B2 NASP HNRNPR EIF4G1 LARP1 HNRNPK
Column: NIHMS1545033-supplement-1545033_source_data_fig4.xlsx-Fig_4c-BirA_-LC3_intersect_with_2_Eriched_Data_Dets
Caption: Panel d (line=mean; n=2 biologically independent experiments ). Data and unprocessed blots available in **Source Data Extended Data Fig. 4**

Genes (13): RPS3A RPS2 ZRANB2 NONO SART1 NUCLEOLIN SART3 EXOSC10 SFPQ RANBP2 SND1 TRIM28 SRP68
Column: NIHMS1545033-supplement-1545033_source_data_fig4.xlsx-Fig_4c-Enirched_WTvATG7_BirA_-LC3_Only
Caption: Panel d (line=mean; n=2 biologically independent experiments ). Data and unprocessed blots available in **Source Data Extended Data Fig. 4**

Genes (278): INSR MAPK1 SP1 PAK1 PHLDA3 MAP1LC3B FOS TNFRSF1B ITGB1 PIN1 MAP3K7 PLK1 ACTA1 LCK YWHAQ SMAD3 HDAC2 NFKB1 CREB1 TAF6 KAT2A HSPA1A GCN1 UBQLN4 CCT6A TGFBR1 CAV1 TAF2 RIF1 ABCC8 RPL27A RUVBL1 MAPK13 PRKAB1 CDK4 CUL1 RO60 PRKDC GRIN1 CHUK CDC42 TBP EEF1G MAPK9 MCC BTK APC VIM PPP2CA PRKCE DLG4 SMURF1 NFKB2 SFN IRS1 SHC1 IGF1R RPS27A EWSR1 SLC2A4 MYC CDH1 CCT3 RB1 BRCA1 RUVBL2 AAR2 MAP1LC3A SIN3A EP300 RPS6KA3 HSP90AB1 HSPA5 SETDB1 YWHAB PRKG1 SACM1L PLCG1 PCNA PRKCD ALG1 AQP9 MAP3K1 CEP41 TRIM21 CDK2 PFDN1 SEC63 MAP3K3 NFKBIA PMP2 MAPK10 CALM1 SAMM50 AATF ARF6 TAF9 H2AX DYNLL1 CSNK2A1 DNM1 AR ESR2 EIF1B IKBKB HDAC1 PIK3CA CALM3 YWHAZ CREBBP RPA2 SYK UBB CRK PRKCZ JAK1 HSPA8 MEPCE CDK1 ERBB2 RELA SMAD1 PRKCB SRC ADH1A COPS6 VCL STAT1 SMAD9 ATG12 MTOR PRKACA GABARAPL2 CCT8 YWHAH PTPN6 XPO1 CHD3 AGO1 TCP1 IL7R GSK3B GRIN2B PDGFRB RPN1 TP53 UBC SGK1 STAT3 TNFRSF1A H3C1 RPL7A ACTG1 PDCD11 MED19 RPS3 PABPC1 SRRM2 ESR1 UBA1 BMS1 DNAJC2 SMAD2 SKP1 CLTC APP RPL5 CASP8 NAF1 DDX19B SMARCA4 NCK1 YWHAE GABARAPL1 CSNK2A2 ARRB1 XRCC6 PPP1CA PTPN11 SMURF2 HNRNPK MAPK8 PARP1 PPP2R1A HSPD1 RTN1 HNRNPA1 PRKCA CDK5 SDHA HTT MDFI TRAF6 CLPB CSNK1E NCOR1 RPLP0 SNCA CCT4 POLR2A MCM2 PIK3R1 AGO2 ARF1 PRKACB LSM1 HDAC3 ENG JUN PLCG2 PTK2 JAK2 CASP3 GRB2 CCDC85B IKBKE CAMK2A CTNNB1 PWP2 USP7 RPL3 TUBB ATXN1 NPM1 CCT2 KAT5 RFC1 MAPK14 ATM GABARAP SMAD4 ABL1 FYN RAC1 TRAF2 HSP90AA1 CD40LG RHOA TOP1 PEX2 SUMO2 ADA2 ARRB2 IKBKG BEX3 AKT1 EPB41 MAP3K14 MAPK3 RNPS1 NEDD4 ATN1 CLPP SUMO1 TRAF3IP2 SQSTM1 TAF1 MDM2 ALB LYN ACTB YWHAG NR3C1 BCL2 COPS5 EEF1A1 VHL TNIK CBL RAF1 FLNA GSTK1 PTP4A3 NR4A2 UBE2I HGS ATP6V1B1 EGFR
Column: NIHMS1545033-supplement-1545033_source_data_fig4.xlsx-Fig_4d-Term
Caption: Panel d (line=mean; n=2 biologically independent experiments ). Data and unprocessed blots available in **Source Data Extended Data Fig. 4**

Paper: PMC7007875 (part 2 of 2)
